Gene lists read by software from the paper's tables and supplementary files (Rummagene). Names were converted to human gene symbols, whatever the organism studied; row order is not kept.

Genes (29): AGO4, BUD31, CPEB3, CST4, CYP3A5, EFS, FOXN2, GAMT, GJB3, GRAMD4, KAT6A, LHFPL2, LIPH, ME2, NISCH, PFDN4, PGBD2, PLLP, PRDM16, RND3, SGK3, SHANK2, SHISA9, SLCO4C1, TBC1D3G, TRIM2, TRIM26, ZC3H12C, ZNF711
Column: 41389_2024_531_MOESM1_ESM.pdf-109-CST2

Genes (28): AACS, ATAD5, C1QBP, CENPB, DHRS4, ELAC1, GSDMB, HCN2, KIF18A, LHX1, LMNB1, MGLL, PADI1, PCMTD1, PHACTR2, PMPCB, PPARA, PTPN13, RALBP1, RMDN1, RPS15A, RRM1, SEC22C, SERPINH1, STAP2, TACC1, TEAD4, XIAP
Column: 41389_2024_531_MOESM1_ESM.pdf-110-FAM160B1

Genes (30): ACOT13, ANXA3, BOLA3, CAPN1, CD276, CDC42SE1, DAZAP1, EPM2A, F8A2, FOXM1, GLIS2, H3C12, JKAMP, KCNMA1, KCTD3, KIF11, LDHB, LDLRAD4, MARK1, NQO1, NUMA1, PHF20L1, PRKCSH, QKI, SGCB, SIRAL2, SMAD7, SMAP2, SPA17, TLE4
Column: 41389_2024_531_MOESM1_ESM.pdf-111-HIST1H2AM

Genes (28): ASMTL, BRINP2, CHDH, CREG1, CTSB, DCP1B, DNAJB2, EHMT2, EOLA2, FGFR3, FXYD4, GSE1, HDHD3, LIPG, LPAR6, LYNX1, MARCHF5, PCDHB4, PJA1, POGK, PRPF8, RYBP, SLC48A1, SLC9A7, THBS1, YAP1, ZNF280C, ZNF730
Column: 41389_2024_531_MOESM1_ESM.pdf-112-GREB1

Genes (29): ATP1B1, C15orf61, CBX2, CHURC1, CRACR2A, CYP4B1, EEA1, FAM171A2, FAM50A, GFUS, GTF3C3, H2AC13, KDM2B, MAGT1, MPV17L, NDUFB1, NUSAP1, PPP3CB, PTPN21, PTPRJ, RMND1, S100A11, SETD1A, SETMAR, SPATS2, SYDE2, UGGT2, XRN1, ZSCAN31
Column: 41389_2024_531_MOESM1_ESM.pdf-114-F8A3

Genes (29): ADGRV1, AMBRA1, ANKRD22, BTF3, CACNG4, CBX1, COBLL1, CTDSP2, ENTPD7, FANCC, FOXRED2, GRHL3, KIF21A, LNX1, LRP10, MFF, MTA2, NDRG3, NR2F2, PATZ1, PI4K2B, POLA2, SEPHS2, SH3BP4, SLC35A5, TBX3, TMCO4, ZMYM1, ZNF383
Column: 41389_2024_531_MOESM1_ESM.pdf-115-BATF

Genes (27): ALDH4A1, CASZ1, CD63, DTNBP1, EGR1, GHR, INPP5D, IRF2BPL, LENG8, LSM8, METTL23, PARP16, PARVB, PAX6, PLEKHA5, PPP3CA, RPL38, SERTAD4, SPDEF, SREBF1, TMEM268, TMEM9B, TTC8, UBTD2, UPK3B, WDR44, ZBED4
Column: 41389_2024_531_MOESM1_ESM.pdf-116-LOC653653

Genes (29): ANXA8, ARHGAP42, ASPM, B4GALT5, CAST, CDX2, CHD6, CIAO2B, DCAKD, DDIT4, ESCO2, FYCO1, H2AC7, LRRCC1, LTBP1, NALF2, NOAZFP, PEBP1, SCNN1A, SDSL, SH3GL1, SLC12A4, SSH2, TBC1D3K, TMEM38A, TOM1L2, VBP1, ZBTB44, ZNF770
Column: 41389_2024_531_MOESM1_ESM.pdf-117-STOML2

Genes (22): ALDH3B1, ARHGAP29, ARHGEF26, CCDC92, CENPU, GGA1, IDH2, KAT6B, MAPK8, MCM10, MRPL15, MRPS15, NLK, PCBP3, RPL21, SEMA4C, SLC35E1, SUSD3, TCTN1, TOP1, U2AF2, USP28
Column: 41389_2024_531_MOESM1_ESM.pdf-118-KDSR

Genes (27): ADI1, ATRNL1, BCAM, CAPN5, CSTB, EIF3E, EXOSC2, FFAR4, GASK1B, H2BC15, HIGD1A, HOXB9, HSPA1B, IDH1, KCTD15, LRRCC1, NFATC2, PCED1B, PSMB3, SAT1, SCNN1G, SFMBT2, SIDT2, TLE1, TMEM144, TRIM27, ZNF318
Column: 41389_2024_531_MOESM1_ESM.pdf-121-SBK1

Genes (29): ATP5PO, CHID1, CMBL, CMTM3, COMMD3, CYP20A1, EIF3A, H2BC3, MAP7D3, MBNL2, MORC2, MRPL20, NEXMIF, ORMDL2, PDCD6, POLR1D, POLR2M, PPM1L, PRRC1, SERAC1, SLC22A23, SLC45A4, SLC6A8, TP53I11, VTA1, WNT4, WTAP, ZBTB2, ZNF83
Column: 41389_2024_531_MOESM1_ESM.pdf-122-RBBP9

Genes (28): EGLN1, EIF4G1, GCNT2, ILK, KIF15, KIF1B, LDAF1, MAP3K12, MORN4, NPC1, OSGIN1, PDE4B, PRDM4, RAB5C, RRAS2, SEC24C, SLC10A3, SLC16A4, SLC30A4, SLC39A14, SLU7, SMOX, TET3, TRIM3, TRIM74, TSG101, YWHAE, ZYX
Column: 41389_2024_531_MOESM1_ESM.pdf-123-COMMD6

Genes (29): APMAP, CCDC121, CCND3, CDK2, CLEC2D, CPNE4, EEIG2, F8A1, GEMIN4, GRHL2, H4C2, IKBKG, KLF12, LY6G6C, MELK, MYO19, PDK2, PHF3, PRKX, SCPEP1, STX16, SUFU, SYNDIG1, TBC1D9, TINAGL1, TLCD5, TMEM131, TSACC, ZNF253
Column: 41389_2024_531_MOESM1_ESM.pdf-124-ARHGAP39

Genes (28): AKAP3, ARMC5, CACNB4, CGA, CNOT6, CTSD, DSP, FUZ, H4C3, HIPK2, HNRNPR, MAFA, MOB3C, MPPED2, NCAPG, NDUFA11, NDUFAF3, NPR3, OSBP2, PDHA1, PGCKA1, PHF14, PTPN2, SEPTIN10, SHROOM1, SP100, THG1L, ZNF350
Column: 41389_2024_531_MOESM1_ESM.pdf-125-CXorf40A

Genes (28): ADAM22, ALPG, CTNS, ENC1, FOXP2, GET1, HMGCS2, IDI1, KMO, LAD1, MSL1, MYORG, NDUFA10, OAZ2, PIP5K1C, PODXL, POLR2A, POLR2B, PSME1, PTRH2, QTMAN, SF3B1, SF3B2, SLC5A8, UTP14A, WDTC1, XPNPEP1, ZFYVE19
Column: 41389_2024_531_MOESM1_ESM.pdf-126-NFIA

Genes (27): ARMCX5, ATXN7L3, ATXN7L3B, B4GALNT3, BAIAP2L1, BCL2L14, C19orf53, CAMSAP1, CRAT, DKK1, DUSP16, EIF4EBP2, EPS8, ETV5, H4C8, KLF8, KPNA1, NCAPD2, PABPC1L, PCP4, SCUBE3, SIK2, SMARCE1, TBC1D3L, TMEM134, YTHDC1, ZNF713
Column: 41389_2024_531_MOESM1_ESM.pdf-127-CRNKL1

Genes (27): ABHD5, ACIN1, ARPC1A, ASS1, BCL2L14, BCL9, CD44, CNNM3, CYB5R3, DNMT3B, ERCC6L, FBXO3, LIG1, LIMCH1, MACO1, MYO5C, NHS, PIK3R1, PPIL6, SLBP, SPRYD3, TAPBPL, TMEM106A, TMEM229B, TRAK2, TSLIG3B, ZSCAN2
Column: 41389_2024_531_MOESM1_ESM.pdf-128-SYCP2

Genes (28): AP4S1, ARHGAP42, CENPO, CNTN4, COG1, COPS8, DDX60L, EIF2S1, FBXO25, FRMD3, GK, GRPEL2, HACD1, LIN54, LSR, MDK, NVL, OSBPL10, RAPGEFL1, RASL11B, RIN2, RNF180, RTL8C, SCARA3, SMARCB1, TULP4, TWSG1, ZNF22
Column: 41389_2024_531_MOESM1_ESM.pdf-129-HIVEP2

Genes (28): ADAMTS17, CA8, CD24, CPPED1, DLG1, DSE, ETHE1, FAXC, GRHL1, H3C7, HOXC11, INCENP, KLHL28, LARGE2, LBR, MGST3, NDUFA10, RBM14-RBM4, RTKN2, SMC3, SMURF1, SOD1, SSBP2, TAF1L, TBC1D8B, TCF19, USP47, ZNHIT1
Column: 41389_2024_531_MOESM1_ESM.pdf-130-RRM2B

Genes (29): ALKBH1, CCDC117, CDT1, EPHX1, EPN3, FIBP, HCFC1, HINT1, KAT8, LDB1, LMO4, MYO5B, NSD2, PARP14, PFDN5, PHF2, POTEE, PRNP, PTK2, RASGEF1B, SKP1, SLC25A30, SLC2A10, TDRP, TRIM24, TRMT5, TXNDC17, ZBTB21, ZNF629
Column: 41389_2024_531_MOESM1_ESM.pdf-131-ATP6V0A4

Genes (29): ATP5MC1, ATP7A, BAG6, CALHM2, CALU, CDC42EP1, CLGN, DCPH1, EPB41L4B, FZD4, GPR37L1, H2AC14, HS6ST2, INPP5D, INTS3, KAT2B, KLHL13, LAMC1, LYPLA2, MZT2B, NEIL1, NUDCD3, RFFL, SDC4, SLIT1, SUN1, TBC1D3, TBX1, ZNF415
Column: 41389_2024_531_MOESM1_ESM.pdf-132-RAB9A

Genes (28): ARG2, ASB1, C4orf46, CCDC125, CLK2, EHF, EPAS1, GJA5, GPANK1, GPD1L, INHBB, IPMK, MMS22L, MYO5A, PEPD, PMEPA1, PRELP, PSMG2, RASA4, RHBDD1, SCFD2, SNAPC1, TOPBP1, TRIM39, WDR41, ZNF384, ZNF394, ZNRF3
Column: 41389_2024_531_MOESM1_ESM.pdf-133-PDE10A

Genes (29): C18orf32, CENPF, CHCHD2, CHMP4C, CLIC4, COMMD9, DHRS7, EZR, GALNS, H2BC9, HDAC5, HEATR5B, KIF20A, LACTB2, LZTFL1, MFAP1, NXPH3, POMGNT2, PUM2, QTRT1, RPS17, SEMA6A, SLC25A16, SLC5A11, TAS2R5, TIA1, VAMP7, ZNF461, ZNF768
Column: 41389_2024_531_MOESM1_ESM.pdf-134-PSMD10

Genes (30): BBS9, BRPF3, CAST, CCDC167, CERS4, CHD4, CLDN4, DUSP16, ERICH1, HELZ, ICAM1, IFT54, IL3RA, KRTAP2-4, LOXL4, LYPLA1, MFAP3, MOK, MRPL22, OXA1L, PPP2R5E, PRAG1, PYGO2, RERE, SLC29A4, SLC39A6, ST14, THRA, TP53, UQCRHL
Column: 41389_2024_531_MOESM1_ESM.pdf-135-CEP135

Genes (27): ACBD4, AKIP1, ARPP19, BCKDHB, CASK, CDC25A, CITED2, CLEC7A, COMMD10, DSC1, ENPP4, GTSE1, HNRNPF, IER5L, MALL, MAP4, MISP, NCOA7, NFKBIA, PLAUR, RAB11B, SCLY, SPTLC3, ST8SIA6, THEM6, ZNF256, ZNF528
Column: 41389_2024_531_MOESM1_ESM.pdf-136-CYP4X1

Genes (26): AVL9, BRCA2, C5orf15, CCNG2, CHST11, CITED4, CNEP1R1, EIF3K, GINS2, GOLGA1, GPRASP2, H2BC5, KBTBD2, MB, NOTCH3, NTN1, PGAM5, PHLPP1, SELENOP, SLC25A43, SLC44A5, STAT3, UBL4A, VKORC1, VPS37A, WDFY2
Column: 41389_2024_531_MOESM1_ESM.pdf-137-ELP3

Genes (24): ADAMTS19, ANKRD30B, ANXA5, BAIAP2, BHLHE40, BNIP2, BRIP1, CCDC9, CENPL, CFAP298, GMCL1, H2BC11, MBOAT2, SERPINA3, SETBP1, SLC39A7, SLC7A6, TCN1, TRPV4, TSEN2, TXNRD2, UBR7, VAMP7, ZNF860
Column: 41389_2024_531_MOESM1_ESM.pdf-138-PIGF

Genes (24): ARFGEF1, BZW2, CCDC59, CDON, DSEL, EXOSC1, GLCE, HMBOX1, KCTD10, KIF2A, LPGAT1, MRAS, NAXE, NUP188, PLEKHM3, POLE, PROSER3, PTGS1, RFTN1, RIN2, RNF139, RPL21, RPS14, ZNF724
Column: 41389_2024_531_MOESM1_ESM.pdf-139-MLXIP

Genes (22): ADCY1, ARHGAP11A, ARSG, ATP5MJ, CACFD1, COPS6, CTPS2, DRAM2, FAM76B, KIF15, LRSAM1, MED12, METTL5, PAK2, PCNX2, PRDM10, PRSS8, SMO, SRGAP3, TXNL4A, XRN2, ZNF280D
Column: 41389_2024_531_MOESM1_ESM.pdf-140-SLC22A5_1

Genes (31): ADCY5, BEND3, BMP3, BTD, CHP1, CHTF8, COG7, CYP4F22, DTNB, EDRF1, H1-2, H2BC26, INTS9, KRABD5, ODF2, PAQR5, PHF10, PPIE, PRRG1, PTPN4, RNF157, SENP7, SETDB1, SLITRK6, TBPL1, TCAF1, TIMM17B, UBA52, USP46, ZNF365, ZNF778
Column: 41389_2024_531_MOESM1_ESM.pdf-141-FEN1

Genes (26): ACP3, ANKRD6, ASAP3, DNA2, DNAJC7, DRAP1, FBXW10, FERMT2, FGFR1, FLNA, H1-6, H2AX, H4C12, HDGFL3, JMY, LUZP1, OFD1, RAD51, RHOF, SIMC1, SLC15A4, SLC6A14, SORT1, UCP2, VAMP1, ZNF320
Column: 41389_2024_531_MOESM1_ESM.pdf-143-GOT2

Genes (25): AAK1, BCL2L14, BIK, CGRRF1, DAGLA, DLX4, DYRK2, FKBP3, GPR141, KAT6B, KLHL42, LRRC31, MED13L, OSCP1, RABEP1, RALGDS, RNF168, SESTD1, SIRT1, SPIN3, STC2, TMEM168, TSPAN6, UBTF, ZDHHC9
Column: 41389_2024_531_MOESM1_ESM.pdf-144-LOC81691

Genes (30): ALPK1, BCKDK, C2CD5, CCN1, CRYZL1, DRC8, ENPP5, EZH2, FAM169A, FKBP15, GLYR1, ILF3, ISY1-RAB43, KIF20B, LYAR, NEU1, PABIR3, PCNT, PI4KB, POLDIP3, PPP2R2D, PTER, RHOD, SCP2, SMARCA4, SOWAHC, TMCC1, UNG, VSIG2, ZNF718
Column: 41389_2024_531_MOESM1_ESM.pdf-145-PLPP1

Genes (31): ARHGEF6, BET1, BLVRB, C2CD4A, CD163L1, CENPQ, CEP20, CNKSR2, DMAC2L, ENOX2, FAM156A, FAM8A1, FBXO27, GPR3, HLA-G, HYCC1, IGSF9B, KLHL24, KLHL5, LCMT2, MEPCE, PHYKPL, PPP1R14B, SPPL2A, THOC2, TIMELESS, TNS3, UTP23, VPS36, ZNF773, ZSWIM3
Column: 41389_2024_531_MOESM1_ESM.pdf-146-ARID4A

Genes (28): ADAMTS1, ARHGEF12, BCL2L14, CBLN2, CHST3, FBLN1, GLRX, HADHB, KLF4, KRT23, MKI67, MRPL37, NPEPPS, OLFM1, PKD1L2, PPIL4, RHBG, RHOB, SLC52A3, SLF2, SMIM11, SPCS1, SPRR1A, TADA1, TANK, XPNPEP3, YDJC, ZFP36
Column: 41389_2024_531_MOESM1_ESM.pdf-147-DYRK4

Genes (29): ACSM6, AGR3, AIFM1, ANAPC16, B4GALNT2, BMP4, CAMK2G, COX7A2, DENND6A, HK1, IL36B, KBTBD4, MGA, MGST1, NIP7, NMNAT2, PDE3B, PIP4K2A, PPP1R9B, RDX, RMND5A, S100A10, SEPHS1, SGK3, SPRY3, TMEM25, TMT1A, VPS18, VSIG10L
Column: 41389_2024_531_MOESM1_ESM.pdf-148-CLTB

Genes (26): ALDH3A1, APPL1, ASPH, ATOSA, CNIH1, CSF3R, CYB5A, FBXL7, GLI4, LIMK1, LRPPRC, LRRC57, MID2, MLXIP, NDUFB10, PATJ, POLR2J3, PRDM11, PTTG1IP, RELL2, RETREG3, SMIM11, SSRP1, TNFAIP8, TONSL, ZNF708
Column: 41389_2024_531_MOESM1_ESM.pdf-149-SPRY3

Genes (30): ARHGAP17, BCL2L14, BLOC1S1, CHN1, CREBZF, CYP26A1, CYP2B6, DCLK1, ELOF1, ELOVL4, ENAH, EOGT, EPB41L3, EXOC7, HSPA4L, KPTN, KRTCAP2, MAP3K4, PANX1, PLXDC2, REEP3, RNF181, RPAP1, RPS26, SERPINB1, SF3B5, SNX12, TRPM7, UBXN7, ZC3H3
Column: 41389_2024_531_MOESM1_ESM.pdf-150-FAM127B

Genes (26): ACADVL, ADORA2A, AKR1C2, AP1S1, APOBEC3C, ATXN2, BLM, CHAF1A, COG4, CZIB, HROB, INTS8, IQGAP2, KIAA1549, LIN9, NDUFA10, NEK7, PIGL, PSMA3, PTBP2, STYX, TFPI, TLR4, TLR5, TMEM234, ZC2HC1A
Column: 41389_2024_531_MOESM1_ESM.pdf-151-SETSIP

Genes (30): ABCC1, ACSS2, ADA2, ANXA8, ARHGAP1, BEX3, CCDC102B, CEP152, CTNNAL1, DUT, EXOC1, GNG4, H3C8, IFT122, IMPDH1, KIF15, KMT5C, LRRC24, MSMO1, ROCK2, RWDD2B, SLC38A3, STAG1, STXBP1, SULT1A1, TENT5C, TLR6, TMEM87A, TTBK2, ZSWIM4
Column: 41389_2024_531_MOESM1_ESM.pdf-153-C8orf82

Genes (30): ATP2B4, BACC1, BCL6, CCL28, CD81, CELSR2, CNOT12, CTSC, ERMAP, FTL, GAREM1, GSTM3, H1-4, IER5, IRX5, KIF15, MAN1B1, MIA3, NHSL2, OPN3, RB1CC1, RPS6KA1, SDCBP2, SH3PXD2A, SYPL1, TMEM150A, TMEM237, ZCCHC3, ZNF197, ZNF35
Column: 41389_2024_531_MOESM1_ESM.pdf-154-ROBO1

Genes (29): APOD, ARRDC4, CAPN2, CCNQ, ELF3, GBP2, IRX2, KRT81, MAP3K1, MTMR12, MTRF1L, MYO6, NDRG4, NHLRC3, PHF21A, PRKAR2B, PTS, RASSF5, RPP40, SOX9, SPNS2, TBX6, TESK2, TMEM14C, TMEM243, TNKS2, UGT2B17, YEATS2, YPEL3
Column: 41389_2024_531_MOESM1_ESM.pdf-155-SRF

Genes (29): AKAP12, ANKRD13A, CHRM1, DHRS4L2, E2F8, EFNA4, EPB41, FNDC10, GPNMB, GUCY1A1, HELLS, MAN2A1, MEGF9, MMP28, MT-ND3, MYO9B, NMU, PARS2, PIK3C2A, POLK, PON2, PPP4R2, RAB25, RXYLT1, TSPO, VDAC1, ZMYM2, ZNF326, ZNF35
Column: 41389_2024_531_MOESM1_ESM.pdf-156-CCDC7

Genes (29): ABR, ALKBH2, ARMCX4, C18orf54, CASP4, CEP295, CERT1, CTBP2, DACH1, DENND5A, DNTTIP1, ELL3, GRN, GYG2, HIGD2A, HLA-C, KIF15, LMTK2, MST1R, NDUFA10, OST4, PSD3, RBCK1, RCOR1, SGTB, TAPT1, UBE2E2, UVSSA, ZNF503
Column: 41389_2024_531_MOESM1_ESM.pdf-157-SKAP2

Genes (30): ACOT4, AS3MT, ATP13A3, CASKIN2, ERMARD, FIGNL1, FOLH1, GLI3, GPM6B, HIC2, MLXIP, NCALD, NRARP, PDE4D, PRELID2, S100A7A, SHC4, SLC12A9, SLC2A11, SPINK5, SPRED3, SPRYD7, SUPT6H, TBC1D12, TFAP2A, TMEM64, TSSK3, VAC14, ZBTB37, ZNF391
Column: 41389_2024_531_MOESM1_ESM.pdf-158-SPOCK1

Genes (29): ABTB2, C17orf58, C5, CACNB1, CDCA5, CFAP418, CXCL12, DGKZ, ELOB, FLNA, GET4, HOOK3, HSDL2, INPP5K, MAGED1, MTARC1, NRIP3, PTCD1, SMPDL3A, SOD2, SRA1, TAF7L, TLCD1, TMEM120B, TMPRSS13, TNIK, TRAPPC11, TRIM73, UGCG
Column: 41389_2024_531_MOESM1_ESM.pdf-159-TMEM238

Genes (13): ALG3, GPT2, ITPR1, MGAT3, NAP1L1, NAV2, NUPR1, ODF2L, PCDH9, RPS15, RPS27A, THSD4, VEGFA
Column: 41389_2024_531_MOESM1_ESM.pdf-160-ALDH1A2

Genes (28): ARSJ, BMP7, CA12, CEACAM6, COL12A1, COLEC12, CRABP2, CXCL8, DHRS2, EMP1, GOLM1, ICAM1, LGALS1, LMO3, MAN1A1, METTL4, MGP, NRCAM, OLFML3, OSMR, PADI3, PPP1R1B, PTPRM, RET, SDC2, SERPINB5, SOCS2, TBX2
Column: 41389_2024_531_MOESM1_ESM.pdf-161-Gene_Symbol

Genes (27): ADGRF1, AREG, ARHGAP26, ATP2A3, BHLHE41, BMPR1B, ERP27, GRPR, HCAR1, KYNU, LPIN2, MYL12A, NCCRP1, NDC80, PARM1, PTGES, RERG, S100A9, SAMD9, SMPD1, SSPN, TAF9B, TCF7L1, TGFBI, TMEM62, TSPAN1, UPK1A
Column: 41389_2024_531_MOESM1_ESM.pdf-162-DENND2D

Genes (27): ANXA1, ANXA6, CYP1B1, EFHD1, F5, FJX1, FRK, ID2, IRX4, KCNQ5, LAMA3, LPAR5, MSI1, NCMAP, NFIB, PLXDC2, RASSF2, REEP1, RNF145, RTL8B, SEPTIN3, SIAE, SOX11, SYTL5, TCN1, TFF1, XK
Column: 41389_2024_531_MOESM1_ESM.pdf-163-GUCY1A2

Genes (30): ABCC11, ABCC3, ANKH, CNN3, CYP4F12, DCLK1, DPYSL5, DTX4, DUSP6, ENOSF1, FRMPD3, HMGB3, KCNMA1, MYEOV, MYL12B, NRP1, RNF144A, SERTAD4, SLC16A1, SLPI, SORBS2, SPINK4, SPRY4, ST6GAL1, STRA6, SULF2, TENM4, TFPI2, TUBA4A, TYMS
Column: 41389_2024_531_MOESM1_ESM.pdf-164-MID1IP1

Genes (30): ATXN1, BIRC3, BRINP2, CCNJL, CFLAR, DSG2, DUSP16, EPB41L1, EPDR1, ETV1, FAM20C, IGFBP3, ITGB6, LMO4, LRP8, MAP1B, MAPT, MICAL2, NAPG, NPNT, NT5C2, NTSR1, PLA2G4A, SCCPDH, SERPINB8, SLC9A2, TEAD2, TIMP1, TMSB4X, TNFAIP2
Column: 41389_2024_531_MOESM1_ESM.pdf-165-CX3CL1

Genes (26): AADAT, ALDH2, BPIFB1, CLSTN2, CNIH2, CYP4F3, DNAJC22, DUSP16, ERO1A, FAIM2, FAM117B, FAXDC2, GRB10, KIDINS220, LIMK2, LIPA, LURAP1L, MAMLD1, NSUN7, OSR2, PTPRG, RHOBTB3, SERPINA3, SHISAL1, SLC19A2, TNFAIP3
Column: 41389_2024_531_MOESM1_ESM.pdf-166-KDELR3

Genes (29): ARHGAP21, ATP11C, B2M, BMPR2, CADM1, CAMK2D, CISH, CYBRD1, CYFIP2, CYP1A1, EFNA3, EMB, FGFR4, GPX2, GRAMD4, HPGD, IL17RE, KIF4A, LYPD1, OVOL1, PARP14, PDK4, PMEPA1, PRAG1, SASH1, SLC40A1, SYNJ2, USP14, ZNF486
Column: 41389_2024_531_MOESM1_ESM.pdf-167-SIRPA

Genes (30): ABAT, AFDN, ARHGDIB, ATAD5, BPIFA2, CTSC, ELMO1, FAM168B, FLRT3, GDF15, GRAMD2A, HSPB8, HYCC2, IL1RN, MEIS2, MOCOS, MORC4, MOSPD2, MXD1, NRIP1, NRK, OVOL2, PER3, PRDX4, RBPMS, SERTAD4, STING1, TNIK, TSPAN31, YES1
Column: 41389_2024_531_MOESM1_ESM.pdf-168-DOK6

Genes (30): APOO, AR, BCL11A, BCOR, CCDC170, CDK14, COBLL1, CTPS2, GBP3, H4C1, IGFBP2, KLF5, MAGED1, ME1, NTN4, PAM, PARP12, PRPS2, PTAFR, RARRES1, RBM11, S100A14, SLC7A2, SQLE, SRCAP, ST6GAL2, STC1, TAB3, TENT5A, WEE1
Column: 41389_2024_531_MOESM1_ESM.pdf-169-E2F8

Genes (29): AMIGO2, ATP6V1B1, BDKRB2, CRIP1, CST2, ELL2, FBXO36, GDPD1, GPNMB, H2AC4, H3C2, HCCS, IGSF3, MTMR1, PAPSS2, PITX1, PRRG1, RNF213, RTKN2, RUNX1, SEMA6A, SHISA6, SLC12A2, SRI, SRPX2, TACSTD2, TP63, TXLNG, UPRT
Column: 41389_2024_531_MOESM1_ESM.pdf-170-KLHL15

Genes (28): ATP6V0A4, B3GNT5, BTC, CD47, CREB3L4, CST1, CST4, DUSP16, EIF2S3, FSTL5, FUNDC2, HDAC11, IFT22, LIN7A, LIPH, LRP10, NR2C2, NT5DC3, PALLD, PCDH1, PDLIM3, PRXL2C, RAPH1, RBBP7, RNF40, SLC9A6, STAT6, TMEM229B
Column: 41389_2024_531_MOESM1_ESM.pdf-171-MCM5

Genes (22): ARHGAP42, CD44, CHST15, EDARADD, FAM234B, GCSH, GLB1L2, GRM4, HLA-B, INPP4B, LAMC2, LGALS3BP, LRIG1, MEST, NHERF2, NONO, PLXNA3, RUNDC3B, SLC2A10, UHRF1, USP18, ZNF358
Column: 41389_2024_531_MOESM1_ESM.pdf-172-MAGED2

Genes (29): ARPC1B, BRCA1, CAMK1D, CLCA2, CLDN12, CLIC3, CTTNBP2, DDX60, HMGN5, ITGA3, LAMTOR4, LHFPL2, MBNL2, MRPS23, NRP2, PDGFA, PIK3C2B, POLE4, PPARG, PRRG4, RAI14, RHBDD1, RPGR, S100A4, S100P, SAR1B, SHC4, TMSB4Y, TXNDC15
Column: 41389_2024_531_MOESM1_ESM.pdf-173-MAB21L3

Genes (27): ACKR3, AGFG2, AP1S2, BDKRB1, CDX2, CLGN, CPE, FGF13, GALNT14, GJB5, HS3ST3B1, KAZN, KNL1, MID1, NDUFV2, PBX3, PCED1B, PCTP, PNPLA4, PRPS1, PRR14, S100A6, SEC23A, SMOX, TIMP2, ZBED4, ZNF626
Column: 41389_2024_531_MOESM1_ESM.pdf-174-TMC5

Genes (28): AGMAT, ANO1, ANXA9, BRCC3, CACHD1, CAMLG, CCNE2, CEACAM5, DKK1, GGT1, H1-2, H4C4, IER3, JADE2, MALL, NCOA5, POFUT3, QTMAN, SAT1, SEMA4C, SGCB, SOS1, STS, UBR1, ZBTB25, ZHX2, ZNF382, ZNF597
Column: 41389_2024_531_MOESM1_ESM.pdf-175-CEACAM1

Genes (25): BMAL2, CAST, CENPU, EFNA4, ETV5, FKBP5, H3C1, HS6ST3, ID1, IQSEC1, ITGB5, LOXL1, MYEOV, NAT1, PLEKHF2, RAB12, RORA, SERTAD4, SLC35B4, SLC39A14, SLC6A14, THAP12, TRPS1, UBE3A, UGDH
Column: 41389_2024_531_MOESM1_ESM.pdf-176-ARL4C

Genes (27): ADORA2A, AS3MT, CAPN8, CTSZ, DUSP1, F8A2, FURIN, ID3, KLF17, MEX3B, PATZ1, PBRM1, PORCN, PTPRK, SEC24A, SLC16A9, SLC25A37, SMARCB1, SNAPC1, SOHLH2, SYCP2, THSD4, TNNI3K, TRAF3, UST, WDR76, ZBTB10
Column: 41389_2024_531_MOESM1_ESM.pdf-177-F8A3

Genes (28): ACOT9, ADGRV1, ATAD2, AURKB, CALU, CAST, EGR3, ERN1, EXO1, F8A1, FAM131B, FUT2, GLCCI1, GYS1, H2AC8, H2BC13, JUND, KAT6B, LDHB, NUP50, PARD6G, PTGIS, RNF130, TMEM150C, TNFSF15, TP53BP2, TSPYL2, VPS37B
Column: 41389_2024_531_MOESM1_ESM.pdf-178-ZBTB2

Genes (27): AGPS, C19orf33, CDH5, CHD6, CYB561A3, EEIG2, GLS2, GMEB1, GOLGA3, GRHL1, H2BC14, H4C3, LMX1B, MAGI1, MCOLN3, ME2, MSH2, NFKBIA, PEA15, PKP1, SCD5, SNX24, TMPRSS3, TMT1A, TNFRSF12A, ZMAT4, ZNF730
Column: 41389_2024_531_MOESM1_ESM.pdf-179-TACC3

Genes (30): ANTXR1, ARFIP2, ARHGAP29, AZGP1, CGNL1, CHID1, CRACR2A, CTNND2, DLG3, DNAJB2, FAM89B, H1-5, HIF1A, IFITM3, IRF1, LRRC41, MACC1, MBOAT1, MCTP1, NNMT, PMPCB, POLE, RAPGEFL1, TMEM120B, TMTC1, TNIP1, TTYH3, TUSC3, UBR5, VAV2
Column: 41389_2024_531_MOESM1_ESM.pdf-180-CXCL1

Genes (27): ADAMTS17, CCDC9, CUEDC1, CYP2B6, DHRS4, DLX1, DOCK11, KCNS3, LMO7, MKX, NAGK, NMB, PADI1, PDK3, PI3, PKIA, RARG, SGK3, SLC22A5, TAPBP, TET3, TMPO, TRIM14, UBLCP1, VEGFC, WDCP, WDR41
Column: 41389_2024_531_MOESM1_ESM.pdf-181-FXYD3_MIR6887

Genes (30): ARHGAP24, ARID5B, BUB1B, CCDC149, CENPO, CHST11, CLN8, CTSB, EVL, GCSH, GNAL, GSE1, H2BC17, H4C15, IFIH1, IL1R1, MFAP3, MKI67, OSGIN1, PPM1L, PRKD3, PROM2, RAD51, SLC38A6, SMS, SPRR3, TNFAIP8, TRAK2, TRIL, TRPA1
Column: 41389_2024_531_MOESM1_ESM.pdf-182-FKBP11_ARF3

Genes (31): AACS, ARHGEF26, BUD23, CABYR, CDC45, CHN1, FAM86B1, FBXL19, FERMT1, FRMD4A, GAL3ST2, HIP1R, HOXC9, KIF21A, MGLL, NHSL1, PLCE1, POLDIP3, PRDM11, PTPN21, SH3RF1, SPOP, SREBF2, TAB2, TAP2, TJP1, TMEM134, TNS4, USP54, UTRN, ZNF704
Column: 41389_2024_531_MOESM1_ESM.pdf-183-THBS1

Genes (30): AGTPBP1, ANKRD12, BIK, CCN5, CHML, CILK1, DNPH1, ESR1, FAM86B2, FILIP1L, FZD4, GATA4, H2AC13, HOXB13, IMP4, MCM6, MDFIC, MYB, MYO5C, MYPN, PI4KA, PLAUR, PREX1, QPRT, RWDD2B, SATB1, TESK2, ULK1, UNC13B, UQCRQ
Column: 41389_2024_531_MOESM1_ESM.pdf-184-KIAA1211

Genes (23): ADA, ASMTL, CAP2, CCNB2, CDH11, DFFA, GK, GUCD1, ISOC1, LGALS3, MED12, NKRF, NUP160, OLFM2, PCNX2, SH3RF2, SLU7, TCF20, TGIF2, TMEM9B, TSPAN9, TSTD1, ZNF260
Column: 41389_2024_531_MOESM1_ESM.pdf-185-TCF20

Genes (27): ABCG2, ANKRD6, ARMCX5, C4orf46, CACNB3, GSTO2, GTSE1, H3C3, JKAMP, KIFC1, LMNB1, MAGI3, NCAPH, NEK6, PLA2G2A, PLCB4, POLA2, RTL8C, SHISA9, SLC45A4, SNRNP48, TLE4, TMEM38A, TNFRSF10A, UBA6, USP11, ZIC5
Column: 41389_2024_531_MOESM1_ESM.pdf-186-HLA-C

Genes (26): ALG2, ATP7A, C18orf54, CLDN2, ERCC6L, FUT8, GLIS2, H4C2, KCNK5, KLHL28, LTBP1, NBEAL1, NUMA1, PSTPIP2, PUM2, RAB9A, SIL1, SLBP, TBX3, UPF1, UPF3B, UPP1, ZFYVE19, ZGRF1, ZNF106, ZNF248
Column: 41389_2024_531_MOESM1_ESM.pdf-187-GM2A

Genes (29): ADAMTS19, ADI1, AGPAT5, ALDH1A1, ANKRD30B, BARX2, BORCS5, C1orf198, CRAT, FOXP1, H4C3, IER5L, KDSR, KIAA0040, KIF11, MDC1, MED13L, NOCT, P4HA1, PKIB, SH3BP4, SMIM14, TGIF1, TMEM109, TMX1, USP34, WARS1, YPEL3, ZBTB33
Column: 41389_2024_531_MOESM1_ESM.pdf-188-SETMAR

Genes (26): ABCC5, ASPH, BAIAP2, CACNB4, CBX6, DHRS7, GAMT, GINS1, LRRC26, LYZ, MS4A4E, MSI2, ORMDL2, PRDM16, RPS6KA3, RTL8A, SEMA5A, SERPINA1, SLC29A4, SOCS4, STEAP4, SULT1A1, TBC1D9, TCF20, TMEM87A, TOP2A
Column: 41389_2024_531_MOESM1_ESM.pdf-189-PSMC3

Genes (27): ABCA3, ACAT2, ACER2, ACOT13, ALG1L2, CRNKL1, ELF5, EPN3, FAM174A, GPD1L, GPSM2, H2AC11, KPNA2, L3MBTL2, MCM4, METTL22, MGME1, NR2F2, NTRK3, PITPNC1, PSMA6, RNF185, RPS14, SLC38A12, SNRK, TDRD7, ZNF33A
Column: 41389_2024_531_MOESM1_ESM.pdf-190-DNAJC10

Genes (28): CCDC121, CDC42EP1, DLX3, DNAJC9, DNMT3A, DSCC1, FAM111B, H3C10, H4C14, IQGAP2, ITGA2, KCTD9, LIMCH1, MARK1, PACSIN2, PIGW, PRPF19, PUF60, RMND1, SLC29A3, SLC43A3, STAG2, STAP2, SWAP70, TCF20, TIMP3, TNC, ZSCAN31
Column: 41389_2024_531_MOESM1_ESM.pdf-191-HS3ST3A1

Genes (29): ARHGEF38, BIRC5, BTG2, CCDC122, CCDC88C, CD163L1, CENPI, CFL2, GPR75, HS6ST1, IFIT5, IFNGR2, INPP5D, KLHL5, MTHFD1L, PDE3B, PIGA, POMGNT1, REST, RPA1, SELENOP, SHROOM1, SMARCA1, SRCIN1, SSH2, STON2, SULT1A2, VTI1B, ZFP36
Column: 41389_2024_531_MOESM1_ESM.pdf-192-PDE4B

Genes (30): AGR3, BCL7A, CCDC82, CLDN8, CPPED1, DMD, EIF1AX, FBXL7, HIC2, HSD17B7, JDP2, KIF15, MYCN, MYO5A, NDUFA2, NFKB2, PDHA1, PHLDA1, POF1B, PPIL6, RANBP1, REPS1, SAMTOR, SNX9, TBX1, TLR6, WDR6, WNT4, ZNF175, ZNF689
Column: 41389_2024_531_MOESM1_ESM.pdf-193-SMC3

Genes (25): AGO2, AHNAK, ARFGAP2, BCL2L14, CDH7, CENPF, CYTH2, DSP, EPC2, FAM111A, GEN1, GJB2, GRPEL2, NFYA, PARVB, SESTD1, SH3BGR, SLC16A10, SLC9A7, TMEM139, TNFRSF21, TPCN1, TSPAN12, UQCRH, ZNF724
Column: 41389_2024_531_MOESM1_ESM.pdf-194-THOC1

Genes (26): ADGRG6, ADPRHL1, CATSPERB, CAV2, CHURC1, DOCK5, GGA1, H2AC14, H3C12, KDM2B, LDAF1, LYST, NPAS2, PAX6, PM20D2, PTPN4, RHOB, SAV1, SMG9, TKT, TMEM185A, TRAPPC2, VPS72, WTAP, ZNF646, ZNF84
Column: 41389_2024_531_MOESM1_ESM.pdf-195-IRF2BPL

Genes (26): ARHGEF12, CUL4B, ERAP2, FSTL4, FUT3, GAS2L3, GJB3, IQANK1, KMO, LCN2, MMACHC, MPPED2, MRPS10, PC, PTPN2, RAB8B, RANGAP1, RMND5A, RNF180, SPECC1, SYAP1, TMEM116, TRIM3, TRPV6, TSPAN5, ZMYM1
Column: 41389_2024_531_MOESM1_ESM.pdf-196-RHOD

Genes (28): ACTR10, CDK16, CDT1, CELSR2, EHMT1, H4C8, LHX1, MCM2, MVK, NCAPG, NISCH, NSDHL, OAT, PMM2, POP1, PPL, PRKCSH, PRNP, SBF2, SCD, SLC16A2, TAF5L, TFCP2, TMEM147, TMEM161B, TMEM69, TRMU, ZNF708
Column: 41389_2024_531_MOESM1_ESM.pdf-197-FEN1

Genes (28): CADPS2, CDC42BPA, COMMD10, EEF2KMT, EFS, FAM110A, HSPA5, ITPKB, KIF20B, NABP1, NANS, NXPH3, PIM1, PIM2, PLPP3, PRKCD, RIPK4, SELENBP1, SF3B1, SLC10A3, SLC66A3, SSRP1, STK38L, TMSB15A, TRMT2B, VIM, VPS37C, ZNF483
Column: 41389_2024_531_MOESM1_ESM.pdf-198-NCOA7

Genes (23): ANO8, BASP1, BTN3A3, BZW2, CEMIP, CENPM, CHPF, DLX4, FGD5, GASK1B, GLS, IL6R, PATJ, PFDN1, PLEKHA2, SEMA4A, SLC2A6, SLC6A8, SMC6, STOX1, TCF20, THADA, UTP14A
Column: 41389_2024_531_MOESM1_ESM.pdf-199-FFAR4

Genes (28): ALDH4A1, BET1, CCDC92, CNIH1, CPNE3, DUSP16, FAM50A, GABBR2, HEATR5B, LRRCC1, MFAP1, MGA, PDCD2L, PFKP, PRSS22, RALY, ROCK2, SDC4, SLC12A4, SMAD7, SPAST, STRN, STX16, TMSB10, TOM1L2, TRIM2, UFD1, VSIG10
Column: 41389_2024_531_MOESM1_ESM.pdf-200-TCP11L2

Genes (27): ASB13, BTN3A2, C15orf61, CA8, DAGLA, DDIT4, EPHA4, FZD6, GJC1, KAT6B, LPAR6, N4BP2, NDUFAF3, NUDT6, PER2, PHF14, PSMC6, SEPTIN6, SLC2A6, SLC7A1, SLC9A8, SLIRP, STYX, TNK1, TYW2, ZNF391, ZNF770
Column: 41389_2024_531_MOESM1_ESM.pdf-201-CD24

Genes (29): BCL2L14, CASZ1, CCDC169, FBXO5, GEMIN5, GMPPB, H2BC15, HMGXB3, ISM1, LCA5, MAP2K7, MICA, MMAB, NCAPD2, NQO1, NVL, PAK2, RAB38, RFTN1, S100A8, SH3PXD2A, SLC16A5, SLC6A9, SMPDL3A, TBCA, TMEM205, TMOD3, UGCG, VTA1
Column: 41389_2024_531_MOESM1_ESM.pdf-202-SLC25A15

Genes (30): ABHD5, ARHGAP19, ARHGAP39, ATF1, ATP6V1C1, BCL2L14, CCND2, CITED2, CNNM3, DBN1, ESD, GGCT, GPCPD1, H2BC9, H3C11, HLA-F, KCNIP3, MXRA5, PGM1, PTK2, SCIN, SEPHS2, SLC25A16, SNRPD3, TBC1D31, TRAM2, TSPYL4, UBE2L3, ZNF257, ZSCAN2
Column: 41389_2024_531_MOESM1_ESM.pdf-203-SLITRK6

Genes (24): AMMECR1, ARG2, ARHGAP11B, ASNSD1, BEND3, C5AR2, CASP6, CBX1, CHDH, DYNLL1, FAM13C, FGFR3, GALNT6, HDGFL3, HNRNPF, MCRIP1, RABEP1, RASA4, RBBP9, SH3BP5, SMPD4, SPECC1L, ST3GAL5, TCF3
Column: 41389_2024_531_MOESM1_ESM.pdf-204-KIAA0513

Genes (27): BNIP3L, CASP8AP2, CCDC117, CCNG1, CHGB, COG4, CYP20A1, DDX60L, FBXO32, H2BC26, H3C7, KCTD15, LEPROTL1, MTURN, NAA10, POLR3D, PRSS23, PTPN13, RASGRF1, RPL17-C18orf32, SETD1A, SMARCC1, STK35, SYTL4, TLR3, UBTF, XYLT1
Column: 41389_2024_531_MOESM1_ESM.pdf-205-TNS3

Genes (26): ABHD2, ADGRF4, APOD, ARHGAP11A, BCL2L14, BLM, CDC25A, DLL1, GNPNAT1, KBTBD4, LIG1, LRP12, OPTN, PPIP5K1, PTPRN2, RASSF3, RTF1, SLF2, TCF25, TMEM222, TSPEAR, YAP1, ZBTB14, ZNF318, ZNF623, ZNF713
Column: 41389_2024_531_MOESM1_ESM.pdf-206-PTTG1

Genes (26): ABCA1, ADAM9, ARID1B, ATAD2B, ATG7, CAPN2, CASKIN2, ENY2, FOXO4, GPR137B, KAT6B, MAPK8IP2, NINJ1, NLGN4X, PLA2R1, PSMC3IP, PXMP2, RHOF, SAMD8, SOHLH2, TAPT1, THRB, TIA1, TMCO4, XRN1, XRN2
Column: 41389_2024_531_MOESM1_ESM.pdf-207-ADCY3

Paper: PMC11297914 (part 2 of 3)
